Paper: PMC10945707
Gene lists read by software from the paper's tables and supplementary files (Rummagene). Names were converted to human gene symbols, whatever the organism studied; row order is not kept.

Column: elife-88328-supp1.xlsx-A_Human_baits-Gene_HGNC_ID; elife-88328-supp2.xlsx-B_Human_negative_PPIs-Bait_HGNC_ID; elife-88328-supp3.xlsx-A_Human_PPIs_SAINTexpress-Bait_HGNC_ID; elife-88328-supp4.xlsx-A_Human_alpha_arresint_ELM-Bait; elife-88328-supp5.xlsx-A_Human_Pfam_domain_enrichment-Bait; and 2 more
Genes (6): ARRDC2, ARRDC5, ARRDC4, ARRDC3, ARRDC1, TXNIP

Column: elife-88328-supp2.xlsx-A_Human_positive_PPIs-Bait_HGNC_ID; elife-88328-supp4.xlsx-C_Human_motif-domain-Bait
Genes (5): ARRDC2, TXNIP, ARRDC3, ARRDC1, ARRDC4

Column: elife-88328-supp2.xlsx-A_Human_positive_PPIs-Prey_HGNC_ID
Genes (21): ECD, WWP1, RCOR3, RCOR1, SLC2A1, KPNA2, ZMYM2, VPS28, TXN, TSG101, ITCH, KCTD2, NEDD4, BAG3, KCTD5, HECW2, NEDD4L, KDM1A, WWP2, PDCD6IP, PRKAA1

Column: elife-88328-supp2.xlsx-B_Human_negative_PPIs-Prey_HGNC_ID
Genes (267): RPS27L, RPS14, RPLP0, HSPA1A, RPS11, MARCKS, CAPZB, SPTBN1, RPS8, YWHAQ, SF3B3, SKIC8, RPL10A, HNRNPUL1, PKM, EWSR1, RPS24, PHB1, RPS25, RBM14, GTF2I, HSPA2, HSPD1, KRT1, SLC25A1, RPL9, ACTB, RPS7, BASP1, DHX15, SNRPD2, RPS15A, MYO1C, RACK1, RPL35, RPL26L1, ACTN4, PRKDC, RBMX, ATP5F1B, NOP58, POLR2C, TUBB2A, H2BC5, RPL32, H2BC18, RPS10, FXR2, BSG, H2AC7, PABPN1, HNRNPA2B1, DHX9, HNRNPH1, POLR2B, RPS6, LARP4, GAPDH, CCT2, ACTG2, H2AC6, HSPA1B, RPL28, HSP90AA1, SPTAN1, RPS12, NAP1L1, EEF1A1, KRT10, EIF4E2, ACTC1, HNRNPC, LMNB1, FAU, RCN2, PARP1, DDX6, SLC25A4, CALM1, KRT9, H2BC9, YBX3, IMMT, SLC25A5, RPS17, ATP5F1A, NOP56, ACTA1, SFPQ, DDX21, YTHDF2, RPL19, H2AC11, KRT8, RPLP1, KHSRP, PRRC2A, EIF4ENIF1, H2AC18, FBL, YWHAZ, EIF3F, RPS5, ACTG1, H2BC14, RPS2, RPS18, IGF2BP1, JUP, RPL31, SRRM2, STAU1, RPLP2, YWHAB, TARDBP, SRRM1, ALYREF, H2AC4, HNRNPA0, H4C1, TUBA1B, YWHAE, H1-10, RPSA, MYL12A, HELZ, RPS19, PPP1CA, SF3B4, FXR1, H2BC15, UBAP2L, H2AC12, RTCB, RPL18, PRDX1, HNRNPU, ATP1A1, TUBB, CLTC, HNRNPA1, CALM2, H2AC20, HNRNPR, CCT6A, RPL23, DDX17, XRCC5, RPL24, SLC25A6, CAPZA2, H1-4, CCT4, VDAC1, RPL27, PSPC1, RPL27A, RPL21, SF3B2, FUBP3, ILF2, RPL29, YWHAG, H2AZ2, DAZAP1, IGF2BP3, EIF4G1, SF1, YBX1, RPL10, H2AC14, KRT2, RPL17-C18orf32, MTHFD1, ELAVL1, RPL17, PUF60, KRT18, C1QBP, HNRNPM, KRT19, TUBB6, RPL7A, NUCLEOLIN, TUBB4A, CFL1, RPA1, HNRNPK, ENO1, RHOC, MYH10, RPS20, RPL13, PABPC4, EIF3L, PTBP1, VIM, RPS16, IRS4, ATAD3A, MYL6, RPS27, HSPA5, EIF4A1, RPL36, PABPC1, RPL8, TMPO, LIMA1, FLNA, H2BC13, ATXN2L, HNRNPF, HNRNPD, MYH9, FLOT1, HSPA8, XRCC6, RPS26, H2AZ1, DDX3X, RPL6, RPS23, DDX5, HSP90AB1, ILF3, RPL11, ACTA2, H1-3, SERBP1, RPS28, H3C4, RPL14, RPL38, H2AJ, TUBB4B, KRT77, RPL23A, RPS3A, RPL26, H2AC25, RPL22, RPS13, RPL4, RBM39, SF3B1, H1-2, AGO2, RPL12, H2BC12, RPS3, RPS4X, PRPF8, RPS9, NONO, TIMM13, EIF3E, PCBP1, PCBP2, MTREX, RTRAF, G3BP1, RPL5, MYBBP1A, MYL12B, SYNCRIP, PHB2

Column: elife-88328-supp4.xlsx-B_Human_prey_Pfam-Prey
Genes (286): PSMD4, WDR82, U2SURP, MLLT11, ABCD3, UTRN, NDFIP1, FIP1L1, SMU1, ABCB1, RUVBL1, CHERP, PARD3, LAMB2, CDK5, NF1, RLIM, DMD, BCR, ERLIN2, TFIP11, SAP18, CFAP20, STUB1, PPP6R3, MCCC2, CPD, SART1, UBE3C, CWC27, PNN, SRSF1, ABCG2, MYO1D, ZCCHC2, ATP11C, CUL9, WDR6, LAMC1, CLPX, SLIT2, PSMD2, PTPRF, MAGED4, GPATCH1, TRIM5, GTF3C1, ABR, MON2, IPO4, PSMB2, DYNC2I2, CSNK2A1, TBC1D9B, TNIK, SETD1A, RHOBTB3, PTPN13, ATP6V1F, MCM5, EPB41L3, ENDOD1, TUBGCP2, DYRK1A, PSMB5, GTPBP2, GPATCH8, SLC2A11, CPSF3, NPHP3, LRP12, SLC12A2, SMURF1, ANKRD13A, ANKIB1, SMAD5, DDX20, PAXBP1, PEX1, UBR4, LLGL1, HCFC1, USP9X, ZCCHC8, MAP1B, LARP1, NEDD4L, ATP6V0A2, CEP78, RBM17, ZC3H18, CAND2, TFRC, PSMB3, ERLIN1, CAMK2D, CPSF1, WDR75, NCBP1, PJA2, ATP6V0C, THRAP3, SART3, PSMD3, MIOS, NID1, CCNT1, U2AF2, PI4KA, ATM, SKIC3, LRP10, SLC25A17, KDM5C, CAMK2G, RBM15, LTN1, COPB2, SDCBP, HDAC2, TP53, RANBP9, USP11, POLR2A, CAD, TENT4A, TSC2, GET4, CSNK2A2, CDK9, ATP6V1H, ABCA3, MAP4K4, TUBA1C, PSMD8, RNF31, LMTK2, SNW1, PMPCA, DEPDC1B, DOCK7, LAMA1, KLHL12, MYADM, FMNL3, NOLC1, STOML2, ATP6V1A, FLOT2, CPSF2, TRIM25, FARP2, SRSF7, LPIN1, ITCH, EIF4A3, PDLIM5, RNPS1, RBCK1, MTR, INPP5F, GTF3C3, USP5, SMC4, ASH2L, MYO5A, DDX50, MYO1B, WDHD1, EPHA2, BCLAF1, ZMYM2, ATP6V0D1, DSG2, WDR33, MYO1E, CTNND1, SNRNP200, VPS11, CACNA2D1, FAM91A1, TSG101, SLC2A1, SCRIB, SF3A3, SERPINH1, CUL7, TRIM26, LAMA5, KIDINS220, CWF19L1, SNTB2, SLC20A1, FMNL2, HUWE1, MCM3, PSMA3, DNAJC10, PSMC5, SVIL, ATP6V1E1, RAB9A, PLXNB2, MEAK7, ZNF638, PLPP1, KIF16B, RUVBL2, SGPL1, IQGAP2, CNTN1, COPA, RBBP6, POLDIP2, TRIM4, MFAP1, ARFGEF3, ATP6V1B2, FLNC, WDR36, ZNRD2, FGFRL1, ATP11B, MYO6, ATP6V0A1, KCMF1, DTNA, JAK1, WWP1, NEURL4, DDX52, CHAF1B, MAGED2, GNAS, HTRA2, IPO9, ATP6AP1, PRPF40A, BIRC2, POLD1, ARHGEF2, PJA1, SPEN, DHX30, EPB41L4B, BAG6, ECD, AAR2, VPS39, NEDD4, PELO, RBM15B, RBBP7, BMPR1A, FANCD2, WWP2, PTPRS, C2CD5, HERC2, FANCI, UBL4A, PRKAR1A, TRIM3, MCM7, IK, RAB11FIP5, PKN3, HADHA, PSMD13, ADAMTS1, AMOT, SMC2, IARS2, PSMD1, STOM, PDXDC1, ATP6V1C1, HADHB, MMS19, PMPCB, XPOT, SUGT1, HECW2, NRP1, DDX28, ESYT2

Column: elife-88328-supp4.xlsx-C_Human_motif-domain-Prey
Genes (35): SMURF1, TSG101, CSNK2A1, NEDD4, PRPF40A, UTRN, MAP4K4, MYO1E, CSNK2A2, CDK5, ATM, CDK9, DYRK1A, COPB2, DYNC2I2, WWP2, WDR33, NEDD4L, LLGL1, HECW2, COPA, ITCH, WDR6, PI4KA, KIF16B, TNIK, PKN3, CAMK2D, WDR36, WDR75, CAMK2G, DMD, WWP1, SMU1, WDR82

Column: elife-88328-supp6.xlsx-A_Human_prey_localization-Symbol
Genes (268): USP5, PSMB5, RHOBTB3, HSPA1B, MON2, CAND2, ENDOD1, MLLT11, HMGA1, PSMA3, ANKRD13A, UBR4, LAMC1, RNF31, ABCG2, TNIK, CSNK2A1, POLDIP2, HTRA2, ARHGEF2, PPP6R3, SLC25A17, ATP6V0A1, NDFIP1, POLR2B, VPS11, DDX5, CLPX, TRIM5, SMC4, FGFRL1, KCMF1, COPA, ERLIN1, ZMYM2, ZIC2, HDAC2, RBCK1, ITCH, NUMA1, CAMK2D, EIF4A3, SF3B3, GTF3C3, SKIC3, RAB11FIP5, PDLIM5, IRS4, ATP6V1B2, BIRC2, WWP2, WDR33, ATP11B, HADHB, DHX30, HUWE1, SLIT2, PTPRS, UBL4A, U2SURP, NEDD4, SERPINH1, SF3A3, JAK1, ATP6V1H, COPE, MCM7, MAP1B, TRIM25, WDR6, SMURF1, CUL7, TSG101, ATP6V1A, SUGT1, FBL, PRKAR1A, HERC2, DNAJC10, PTPRF, IPO9, CWC27, ABR, PEX1, PKN3, LMTK2, IARS2, PJA2, NCBP1, STOM, FLOT2, PRPF8, MCM3, SCRIB, IK, KIDINS220, TRIM26, CEP78, RBM15, FMNL2, RBBP7, ATM, GPATCH1, PI4KA, PSMD2, ZCCHC8, STUB1, SRSF7, SPEN, SLC12A2, LAMA1, SRSF1, BCLAF1, MFAP1, KDM5C, ATP1A1, FARP2, PSMD3, FLNC, SNRNP200, MYO1D, STOML2, NPHP3, PSMD13, GEMIN4, NF1, CHAF1B, MTR, SAP18, PMPCB, LPIN1, KIF16B, PMPCA, TUBGCP2, CPD, ZC3H14, FANCD2, NRP1, DDX20, LAMA5, MYO5A, NFKBIL1, PARD3, CAD, SMU1, PSMB3, PSMD8, EPB41L4B, UBE3C, PSMC5, ATP6V1C1, PTPN13, NUDT19, HSPA1A, TFRC, EPHA2, DMD, TRIM4, USP11, RLIM, ABCB1, MIOS, PSMD4, MAGED2, PBXIP1, CPSF1, PRKDC, SRRM2, BAG6, LLGL1, TUBA1C, THRAP3, PNN, ABCD3, PSMB2, DHX15, TRIM3, DSG2, DYRK1A, DDX28, GET4, POLD1, TP53, ATP6V1F, IQGAP2, HADHA, SF3B1, XPOT, CTNND1, U2AF2, ERLIN2, RBBP6, FLOT1, PLPP1, DEPDC1B, BTBD10, SART3, COPB2, PAXBP1, MYO1E, BMPR1A, CCNT1, NEDD4L, BCR, PELO, DDX50, HCFC1, LTN1, RUVBL2, FMNL3, DDX3X, ECD, SF3B2, SGPL1, CDK9, CSNK2A2, GTF3C1, MCCC2, KLHL12, EPB41L3, SLC2A1, GNAS, SNW1, CDK5, ATP6V1E1, C2CD5, CAMK2G, MCM5, AMOT, CUL9, TSC2, PDXDC1, MYO6, MYO1B, PSMD1, SART1, SLC2A11, SLC20A1, MYADM, ATP11C, SVIL, MMS19, GCN1, WWP1, FANCI, RANBP9, ATP6V0A2, UTRN, RNPS1, SETD1A, ASH2L, DDX17, RAB9A, SMAD5, CACNA2D1, SMC2, RUVBL1, DYNC2I2, ABCA3, POLR2A, SDCBP, BAG2, ATP6V0C, PRPF40A, USP9X, WDR11, RBM15B, CFAP20

Column: elife-88328-supp8.xlsx-A_Human_to_Fly_DIOPT-Human_GeneID; elife-88328-supp8.xlsx-A_Human_to_Fly_DIOPT-Human_Symbol
Genes (275): FANCD2, RBM17, RUVBL2, SMU1, HUWE1, CPD, RNF31, PSMD2, TSC2, DDX28, NDFIP1, ESYT2, CTNND1, CPSF2, IPO4, PKN3, POLD1, VPS39, COPE, CHERP, SNRNP200, SLIT2, ATP6V0A1, HADHA, CLPX, CHAF1B, SAP18, COPB2, MAGED2, CAD, SLC12A2, SLC2A11, NOLC1, ATP6V1E1, LAMB2, GET4, BMPR1A, NEURL4, PMPCA, WDR75, STOM, JAK1, EPB41L3, ANKRD13A, POLDIP2, MYO1B, NPHP3, CDK5, FMNL2, SMC4, PJA2, BAG2, NID1, MFAP1, FANCI, PELO, ZCCHC2, ARRDC4, TENT4A, DNAJC10, ADAMTS1, U2SURP, UTRN, ARHGEF2, RNPS1, PSMB5, KCTD20, PDXDC1, ARFGEF3, LLGL1, MCM7, HECW2, SMAD5, NF1, PPP6R3, RBM15, RAB11FIP5, WDR33, UBE3C, POLR2A, HADHB, USP11, PARD3, SART3, BIRC2, SETD1A, MAP1B, DDX52, PSMD8, SKIC3, EPB41L4B, COPA, ATP6V1A, PSMD13, KIDINS220, WDR82, MMS19, PLPP1, GTPBP2, PRPF40A, GPATCH1, RUVBL1, AAR2, CPSF3, CEP78, ABCD3, ATP11C, ECD, STOML2, WWP2, DDX20, ABR, IK, ATP6V1H, ATP11B, TNIK, STUB1, GTF3C3, TSG101, USP9X, ATP6V1C1, PAXBP1, CAMK2D, WDR36, SQOR, BAG6, PTPRF, RHOBTB3, ZIC2, BCR, MEAK7, ATP6V1F, BOD1L1, ZSWIM8, ZC3H14, KIF16B, KIAA2013, CACNA2D1, CAND2, ARRDC1, TUBA1C, ASH2L, CWF19L1, EPHA2, MON2, FMNL3, NUDT19, FARP2, CDK9, WWP1, TBC1D9B, NUMA1, SMC2, BTBD10, DTNA, PMPCB, ABCA3, PEX1, MIOS, LAMA5, UBL4A, RLIM, ZCCHC8, INPP5F, PJA1, SUGT1, KCMF1, PI4KA, RBBP6, ATP6V0A2, SCRIB, DHX30, DOCK7, FAM91A1, MYO1E, PRKAR1A, FLOT2, FLNC, SLC25A17, GTF3C1, GNAS, IARS2, C2CD5, LAMC1, PSMD1, KDM5C, DYNC2I2, ATP6V1B2, MCM3, CSNK2A1, SF3A3, SLC2A1, WDR6, SRSF1, CNTN1, PSMB3, RANBP9, EIF4A3, PLXNB2, PSMD3, MCCC2, PSMA3, ARRDC3, ANKIB1, LAMA1, CWC27, TXNIP, SDCBP, SERPINH1, PSMD4, TFIP11, VPS11, UBR4, NEDD4L, ITCH, CFAP20, DYRK1A, CSNK2A2, ATP6AP1, SRSF7, MYO5A, NCBP1, CAMK2G, SGPL1, ZMYM2, FIP1L1, MAP4K4, ABCB1, GCN1, RBM15B, WDHD1, CCNT1, PSMB2, ATM, USP5, ATP6V0C, RBBP7, IPO9, MYO6, LTN1, ATP6V0D1, U2AF2, MYO1D, HTRA2, LARP1, HCFC1, SART1, MAGED4, DCAF1, HDAC2, SLC20A1, RAB9A, ARRDC5, FGFRL1, SPEN, ZC3H18, DMD, SNW1, ABCG2, HERC2, MCM5, TRIM3, TP53, PDLIM5, CPSF1, PNN, ARRDC2, SVIL, TUBGCP2, LPIN1, SNTB2, NEDD4, SMURF1, PTPRS, PSMC5

Column: elife-88328-supp8.xlsx-B_Fly_to_human_DIOPT-Human_Symbol
Genes (980): TRAF3IP3, WDR18, HERC1, IGSF22, PSMC1, ACTA1, HSPA1B, MARVELD2, LRRFIP1, FGA, DQX1, MYO1C, KCNJ10, BRDT, KCNJ2, PSMA3, ACTG2, AP4M1, STK36, SVIL, HNRNPD, CDK11A, SNRNP200, CSNK1D, MYH3, PPP1CB, RRP1B, GNL2, SLC16A6, CHD1, SDAD1, ACTN1, KCTD13, VIRMA, PGAM5, IPO5, SENP1, ELL, PSMD12, ACTN4, CAPZB, PSMC5, EVPLL, TMOD3, SYF2, ASCC3, PLK4, DAZAP1, STK25, MRO, N4BP2L2, DBNL, HSPB9, AP2B1, CLIP2, DHX33, FTSJ3, KCTD10, WASHC3, WASHC2C, PSAPL1, TRAPPC8, EPS15L1, CSNK1A1, CUL4B, THOC1, KIF2A, NOP56, ARPC1A, MYH7, MYH7B, EZR, CALML4, PPID, LMOD2, ATAD3C, CORO1C, ZNF280D, BAP1, DHX38, CTIF, AFF3, LLGL2, CORO2A, ACTRT2, EAF2, PPP1CA, EIF4A1, MLLT6, PIWIL4, VAV1, RIOX1, DHX8, RPTOR, PLRG1, ABCG1, VILL, TTPA, IMPDH1, PRMT8, PPIL4, YME1L1, HNRNPA2B1, HNRNPR, ALG13, DLG5, GID8, HECW2, KIFC2, AP1M1, PUM3, CUL4A, ABCC8, CIRSR, STAT1, MCUB, SOCS7, VPS4A, PRMT2, ZMYM3, MAGOHB, MYO5B, DHX15, HSPB6, ZC3H13, DND1, KAT6B, SLMAP, SNX33, ABCC3, AQR, ACTA2, HSPB2, NUMB, UEVLD, ABT1, KHDRBS2, MON2, PIK3C2G, ITSN1, GLUL, KCNJ13, COG4, ACTN2, XAB2, CRNKL1, SLC16A5, MYO7B, CLK3, CHCHD3, SLC30A10, UBQLN4, MYL9, KCNJ3, ABCB6, TIMM50, PSMD3, OTUD1, ZMYM4, PIP5KL1, PRMT6, BRD2, GNPAT, ACTRT3, CD2AP, USP34, SH3KBP1, MIB1, ZNF280B, PRPF6, TNPO2, MYH4, WTAP, SEC63, ZMYM6, NPHS2, FGL2, HSPB1, ANGPTL4, PHF20L1, STAT4, CYFIP2, KCNJ1, BCAS2, NAT10, KHDRBS1, SYNCRIP, LAMA2, ARRDC2, BAIAP3, EFCAB14, NOL9, WDR43, NUB1, GMPR2, PFKFB2, PPIL1, SF3B2, SCIN, CCDC136, NOP14, IDE, ARRDC5, PCNX3, ARRDC4, KHDRBS3, MYH15, RBM5, PRPF8, MYO1G, ARPC5L, UBE2D4, TUT4, SENP2, MYL10, ACTR3, PDE4C, OCEL1, SPTBN5, MSI2, ZW10, HNRNPA1, MYO1F, USP33, GET4, BAIAP2L1, PSMA2, EIF4G3, SSB, MYL12A, SPEG, LMOD3, ELMO2, WWTR1, HSPB3, ACBD7, HEXIM2, CORO6, TMOD4, TMOD1, ACTR3B, WASHC2A, PIP5K1B, HNRNPA3, TTN, HNRNPA0, RBM22, SOCS5, PRPF38B, PIH1D1, SAV1, CDC5L, SMTNL2, KAT7, PSMC3, MYH8, HEATR1, MCU, ACOX1, N4BP2, HDGFL1, EFTUD2, BMPR1A, LAMC3, ANGPTL5, ABCD3, CWC25, CLIP1, TPTEP2-CSNK1E, CRYAA, CAPZA3, AP1B1, NOL11, NCKAP5, DBI, RBM46, SF3B1, UBQLNL, NKAPL, OBSL1, KDR, IPO7, ACADVL, FCN2, HNRNPK, POTEE, STK3, UBR4, CIZ1, TAF5, IPO8, MVB12A, RRP9, PLEC, BRD4, PNPLA6, ACVR1B, VAV3, KCNJ6, HERC2, CGAS, HCLS1, PNN, MLLT10, WARS2, ZMYM5, ACTG1, COL4A1, XDH, CDK13, LLGL1, MROH7, ABCC5, DGCR8, ISY1, COL4A4, CFAP410, MAP4K1, USP9Y, AP1G1, DHX40, SNX16, OBSCN, SNRPA1, AP4B1, ABCC4, DOP1B, QKI, SMTNL1, IGFN1, KANSL1L, CORO1A, ARPC1B, MYO15A, CCS, STAT6, TLE1, CDH20, ACVRL1, DHX30, CORO2B, LAMA1, DSP, NOC2L, P4HA3, XRN2, SLC16A13, VPS4B, PPM1E, PSMB2, PLK3, FLT1, LMCD1, VIL1, ABCD1, MYO10, SMURF1, MYH9, CLASP1, TMEM201, STOM, N4BP2L1, DST, CPAP, EXOC2, ARRDC1, PDE4B, LARP7, TUT1, BRPF1, MROH2A, SLC16A7, SLC16A1, MYH14, EPG5, NMD3, CHMP2B, ATL2, ABCC1, CCNQ, IPO4, ABCG2, PCNX2, UBQLN1, WASHC4, MROH6, PIP5K1C, VPS13B, MROH1, UPF2, HUWE1, CSNK1A1L, SENP3, MVB12B, TLE6, ITCH, PPM1F, DDX31, ARHGAP21, KCNJ12, VAV2, RBM6, SETD1A, HSPA6, ABCG4, HSPA5, ATL3, TSG101, HABP4, ARPC2, DROSHA, ARPC4, MRPS22, KIF2B, ACACA, WDR55, CCNK, DHX32, COL19A1, VPS13A, USP9X, CRYAB, ZFR, PSMB5, POLR2C, FUBP3, USP20, AVIL, DDX10, AP2M1, GNL3L, SLC16A4, SART3, SMURF2, NOP58, CAND2, LAMC2, OTUD4, VMA12, VMP1, CLK4, SPTBN1, TDRD3, ELL3, TRIM2, REXO5, AP1M2, SERBP1, PSMB7, LAMA4, COL4A3, PELP1, CDK11B, SF3A1, SNX18, DHX57, MYL12B, ARPC5, MYO7A, EHHADH, MROH8, CISH, ACACB, P4HTM, PSMB10, HEXIM1, PSMB1, PSMD7, CLASP2, NOP2, PDE4D, APC, ABCC10, RLBP1, DCAF8L2, SLC16A11, PEX14, COL4A2, TAF9, KCNJ15, DDX41, SRCAP, KIF27, DHX35, IPO9, UBQLN2, PHKB, AFF2, PSMD4, TGFBR1, CAPZA2, EPS15, KCNJ4, DBN1, NEDD4L, ATAD3B, PSMB9, CHD2, CNOT1, HMCN1, QRICH1, WASHC1, HADHA, ZNF280A, ZFR2, TNPO1, MEPCE, GMPR, SENP5, SAMM50, NDUFS2, PDE9A, ACTN3, TAF5L, DDX51, TRIM3, PRP4K, RPLP2, CDK10, RANBP6, NF2, AKAP1, APC2, TRIM66, GOLGA5, MYO1B, MYH1, TNFAIP1, ACIN1, SLC16A8, DHX16, RBM47, MROH2B, TOPORS, LRRFIP2, TLE4, MYH11, COL4A5, CAND1, SRRM1, XRN1, ACTBL2, TLE3, ISY1-RAB43, NCKAP1L, STOML2, TBCD, EVPL, WWC1, BAIAP2L2, USP24, LAMA3, TYSND1, PFKFB1, COL3A1, CCNT2, RPLP0, ACVR1, KIFC1, VPS13C, EIF4A3, PPP6R3, SPRYD3, CDK12, PSMD11, GBF1, ABCD2, APOO, BAG6, PFKFB3, ATP9B, ELMO3, CUL3, ZMYM2, RNF112, POTEJ, DHX36, CLVS1, MAGOH, SPG7, IMMT, TWF2, NEDD4, MNT, RNPS1, MROH9, PCNX1, KIFC3, RIOX2, HNRNPA1L2, POTEF, WWC3, PIK3C2B, GNL3, RTCA, TXNIP, UTP20, KIF24, STXBP6, SMU1, EXOC4, NOC4L, SETD1B, PCBP2, MNMIP1, CORO1B, STAT5A, YLPM1, PSMC6, POGZ, HDGFL2, KCNJ9, KLHDC4, KIF7, ZNF280C, ACADM, FLT4, MTX1, PCBP4, KAT5, GCN1, ACTB, IMPDH2, PPM1L, MYO5A, ARPC4-TTLL3, AFF1, MTX2, KANSL2, SOCS1, CLK2, ABCC12, SOCS3, LOC102724652, INO80D, ACTR2, RAPGEF1, MYL7, ECH1, HNRNPAB, EEF2, BRPF3, KIF2C, KAT8, NKAP, UBE2D1, MTX3, KANSL3, AP2A1, TLE2, DOP1A, TRIM24, EIF4A2, APOOL, MYO1A, NCKAP1, NUMBL, KCNJ18, EXOC8, PPIE, ABCG5, MYH13, ELL2, DVL2, CWC15, MSN, MYH2, HDGFL3, BRD3, CAPZA1, PIK3C2A, CALM2, POTEI, MTPAP, STAT2, DDX27, WDTC1, CLK1, STRN, ANGPTL3, PDS5A, CALM1, MYO5C, ACBD5, HECTD1, ACAD9, TUT7, SLC30A9, PHF20, MOV10L1, RANBP9, MYL11, TOP1, XPO1, SARM1, DDX18, SLC16A12, FLII, CALML3, MROH5, LAMC1, BRD1, ACBD4, UBE2D2, STRBP, PSIP1, ABCC6, CLVS2, HECW1, MACF1, PLK1, UTP6, MYBBP1A, PPP6R2, ABCE1, HSPB7, HACE1, RBBP6, BIRC5, PCBP3, DVL3, DNAAF2, CWC22, FKBP15, MUL1, BMPR1B, DHX9, VPS13D, SLC16A3, ELMO1, ACVR1C, ABCC9, GPAT3, STAT5B, YEATS2, KCNJ8, ZNF318, REXO1, ACOX2, NUP205, CD109, PFKFB4, PSMB3, PSMB11, MOV10, WDR26, CEP192, JADE1, SPTBN2, DICER1, PDE4A, NOM1, ABCD4, SLC25A3, TCP10L, PDS5B, ARHGEF25, EXOC1, ACTR1B, TRIM28, UTP3, AIMP2, RAPGEF2, TEX10, LARP1, WWP2, MYL2, SLC16A14, CTTN, CSNK2A1, PPL, COL5A1, UNC13D, DNAJC14, HGS, RDX, HSPB8, PDCD11, KHSRP, KAT6A, TAF3, A1CF, ESS2, GTF2H4, RBM10, ZER1, AFG3L2, RAPGEF6, EIF4G1, NOL6, MIF4GD, DVL1, AP1G2, PLA2G6, ABCC11, RASGEF1C, NRDC, DCAF8, AP2A2, LAMA5, WASHC5, MELTF, RANBP10, ITSN2, KALRN, CSNK2A3, PIWIL3, LTF, ILKAP, YTHDC2, ATAD3A, STRN4, STK24, CDK9, ACTR1A, ANLN, WDR75, CSNK1E, CIP2A, FCN1, MSI1, HSPA2, CHCHD6, ZYG11B, ABCC2, GSN, EP400, ARRDC3, SFTPB, FUBP1, SMTN, KCNJ14, FLT3, SF3A3, MYH10, KCNJ16, PPP6R1, KCNJ11, RRP12, RACGAP1, LMOD1, ACTR3C, MAP4K2, ARPC3, MYO1H, NKTR, BRIX1, PSMC4, DNAJC9, PDGFRA, INPP5A, TRIM33, HNRNPDL, KANSL1, PSAP, COL4A6, NDUFA10, SPECC1L, DCAF8L1, P4HA2, LAS1L, SRRT, GPATCH1, KMT2E, DCAF10, ACBD6, RASGEF1B, RRP1, PIWIL2, ILF3, ARHGAP9, MAP4K3, ACTC1, MYO1D, PDGFRB, STRN3, PPP1CC, TAF9B, SNRNP40, ZC3H14, CYFIP1, AOX1, TF, ZMYM1, TRRAP, ABCB7, ABCG8, PNPLA7, SNX9, URB1, TOP1MT, ATP9A, TMOD2, PSMD1, ARHGAP27, TES, STOML3, JADE3, PIP5K1A, ZWILCH, YAP1, MYL5, PSMB8, ARHGAP23, CALM3, RASGEF1A, UCHL5, SLC30A1, MAEA, MYO1E, CSNK2A2, BAIAP2, MCRS1, GPAT4, TLE5, UBQLN3, PLK2, NCBP1, WWC2, WWP1, ZC3H18, ATL1, ASPM, THOC2, BIRC6, MTOR, CALML5, AFF4, CAPG, EAF1, SOCS2, PPIG, MYO6, TWF1, SPECC1, SQSTM1, RPF2, ZYG11A, LGSN, COL11A1, PRMT1, SPTBN4, TRIP11, NAF1, ACOX3, MYH6, SLC16A9, KCNJ5, CCNT1, HSPA8, HSPA1L, CFTR, P4HA1, SOCS4, IK, PSMB6, DHX29, YTHDC1, STK4, PPIH, CDC40, UBE2D3, HSPA1A, PRPF4, KIT, CSF1R, TRIO, LARP1B, PRMT3, RCL1, HDGF, ACTRT1, TTPAL, CIT, EPPK1, KNTC1, STAT3, SERHL2, PIWIL1, MIB2

Column: elife-88328-supp11.xlsx-B_List_of_represed_genes-gene_symbol
Genes (73): SH3TC2, COL12A1, RP1L1, EPS8L2, MAB21L3, CRB1, ARID1A, DDX60, MYT1L, CHST4, SYN3, PPDPFL, BMP4, ATP8B2, L1CAM, JDP2, GRAMD2B, PLOD2, HR, SEMA3B, UTRN, PALMD, WNT6, MAMDC2, VSIG10L2, RASSF5, EMP1, MMP2, COL4A4, CCL2, HTRA1, NCCRP1, P4HA3, MAFB, TCIM, EPGN, FOXN4, PTPN14, CYGB, PXDN, ACSL5, TLR4, ABCD1, TNS1, ST14, BDKRB2, DSG2, RAET1E, ABCA1, NMNAT2, FBLN1, FN1, AQP3, MAOB, KIAA0040, SYNC, MAN1A1, OTULINL, ADAMTS4, DES, FSCN2, PRR5L, MME, SORCS2, RNF212, MYO1A, S1PR3, CD22, EFEMP1, ITGA1, CNGB1, KMT2C, MAG
